Paper: PMC8899218
Gene lists read by software from the paper's tables and supplementary files (Rummagene). Names were converted to human gene symbols, whatever the organism studied; row order is not kept.

Column: fbioe-10-825046.nxml--Gene
Caption: growth factor 1 receptor (IGF1R), insulin receptor (INSR), and AKT Serine/Threonine Kinase 1 (AKT1) (**Table 2**)  qPCR Primer Sequences for glucose metabolism genes. GLUT1: Glucose transporter type 1, GLUT4: Glucose transporter type 4, HK2: Hexokinase, G6PD: glucose-6-phosphate-dehydrogenase, IGF1R: Insulin-like growth factor 1 receptor, INSR: Insulin receptor, AKT1: AKT Serine/Threonine Kinase 1, GAPDH (housekeeping gene)GAPDHGLUT1GLUT4HK2G6PDIGF1RINSRAKT1
Genes (8): AKT1, G6PD, GAPDH, HK2, IGF1R, INSR, SLC2A1, SLC2A4
